Paper: PMC10349111
Gene lists read by software from the paper's tables and supplementary files (Rummagene). Names were converted to human gene symbols, whatever the organism studied; row order is not kept.

Column: 41598_2023_38484_MOESM6_ESM.xlsx-Table_S3-Supplementary_Table_S3_Liver_mitochondrial_relationships
Caption: and red dots, respectively. Complete lists of quantified proteins are provided in Supplementary Table **S1**  Supplementary Tables
Genes (18): MYC, MLXIPL, IFNG, KEAP1, RGS2, PLA2R1, CSF1, ASXL2, ESRRA, CD40, FLCN, BACH1, RPTOR, DDX5, NFE2L2, CLPP, PPARGC1A, F2

Column: 41598_2023_38484_MOESM6_ESM.xlsx-Table_S4-Supplementary_Table_S4_Striatal_synaptic_mitochondrial_relationships
Caption: and red dots, respectively. Complete lists of quantified proteins are provided in Supplementary Table **S1**  Supplementary Tables
Genes (10): AKT1, IL5, PML, IL15, CAB39L, ASXL2, IL3, CD38, PRKCB, IGF1
